Paper: PMC11848190 (part 3 of 4)
Gene lists read by software from the paper's tables and supplementary files (Rummagene). Names were converted to human gene symbols, whatever the organism studied; row order is not kept.

Column: ALZ-21-e14504-s003.xlsx-Microglia_signatures-Xeno_DAM
Genes (425): MDH1, PHB1, CD58, ATOX1, GNG5, ITGAX, BLOC1S2, GAS6, RPS4Y1, GRINA, CD151, S100A11, CITED4, RPS7, NAP1L1, ATP5MC3, HEXB, LGALS1, ALCAM, GOLIM4, CD69, SLC25A6, C1orf54, MYL6, PRDX1, CD63, HLA-DMA, CD83, ARID5B, RPS16, FCGR1A, RPL7A, PHPT1, CD36, DBI, CCRL2, VEGFB, SLC25A3, FMNL2, RACK1, RPL39, GK, BRI3, ATP1B1, MICOS13, FABP3, PLA2G7, MFSD12, COX4I1, LRRC39, RPL15, LIPA, ABRACL, CTSC, GALE, RPS8, TNFAIP2, PLEKHF2, LAGE3, PLAU, TLR2, TNFSF15, SMCO4, NUPR1, BLVRB, APOC2, ROMO1, IQGAP1, PLIN2, RPL28, FPR1, RPL31, FERMT3, GLRX, COX6C, KCNJ5, CPM, EBI3, DHRS7, ANXA2, GPX4, UBE2J1, SQSTM1, UBL5, PFN1, FARP1, LPL, ATP6V1D, GSTO1, FTH1, LDHB, ALDOA, SFXN3, IER5L, HMOX1, MGST3, AKIRIN2, COXFA4, UQCR11, MMP2, MSR1, DENND2D, CFD, ATP6V0A1, RGS16, CTSL, PTGER4, SCPEP1, RPL14, CYTH3, RPSA, RPL12, GNAS, COX6A1, CHMP4B, TMEM144, NDUFA1, DNASE2, GLA, SPP1, CD9, ALAS1, NPC2, SLC15A3, SH3BGRL3, ZYX, PLEK, HM13, CD59, CTSA, MCRIP2, ASAH1, CTSD, NPM1, SCARB2, LDHA, RELB, GPR137B, PADI2, ELL2, FABP5, ATP1B3, MITF, LGMN, PPDPF, OLR1, LTA4H, AP2S1, SRI, SDCBP, RPL37A, SNX24, C3AR1, CXCL16, ACAA2, LILRA2, ABCC5, TXNDC17, CDKN1A, AP1S2, GLDN, VAT1, CHI3L2, PSMA7, ATG7, GRN, RHOQ, MAFB, ATP6AP2, LGALS3, DNPH1, COX7A2, SNCA, RDH11, COX8A, NDUFS5, PI4K2A, PKM, HSPB1, ST13, ID2, LIMS1, RTN4, HRH1, CHIT1, TYMP, S100A13, PRDX6, HAVCR2, GLMP, TPP1, ATP6AP1, NIBAN1, HIGD2A, GM2A, HIF1A, RHOC, PTCRA, RPLP2, TREM2, UCP2, NEU1, HSP90AB1, TIGD4, POLR2L, SEC61B, LGALS9, MS4A7, MRPL41, ACER3, RPL7, NPW, S100A9, ATP5F1E, RPS12, ITGB1, FUOM, PPARG, WIPF3, CD180, EEF1A1, G0S2, ABCA1, TGFBR1, SOCS6, RAP2B, RPL23, SNRPD2, LYSET, IL4I1, LAP3, LY96, TMEM154, CD48, RPL36, RBM3, PEPD, SLC25A5, ARPC5, NENF, GAS7, UGCG, AKR1B1, RPS2, BCL2A1, FNIP2, YBX3, PEBP1, NME1, SMPDL3A, RRAGD, RNASE1, FAM20C, EIF5A, CEBPA, TMEM52B, SLC11A1, RAMP1, SEC61G, TMSB4X, OST4, HPSE, RALGAPA2, CHI3L1, FCER1G, PPIA, FAM50A, NAGK, NCK2, PPP1R14B, APOC1, GPNMB, SAMD4A, COX6B1, NOP10, MPDZ, ATP5MG, RPS28, FXYD5, POMP, RPL38, ANXA5, HINT1, TBCA, COXFA4L3, FAM107B, RPS5, PDGFA, S100A1, EIF4A1, ACSL1, SMS, GALNT1, HSPD1, SERBP1, VSIG4, ASAP1, DENND4C, MIF, CD44, DYNLL1, YBX1, RPS9, RPL10, SPIRE1, RAB13, CD68, RHEB, BCL6, CALM1, ITGAV, EDN1, CYSTM1, PCLO, HSD17B14, DYNLT1, SDSL, RPL35, GAPDH, COX7C, AMDHD2, BBLN, COX7B, FTL, GSDME, GNPDA1, CD37, RTTN, CXCR4, TUBA1B, RPLP0, SERF2, ITGB2, NEK6, YWHAZ, COPRS, TPI1, MFSD1, TWSG1, SLC1A3, PLAAT3, ENO1, SIRPA, RASGEF1B, TMEM70, GGA1, RASGRP3, CAPG, AXL, KLHDC8B, SH3BGRL, LITAF, RAB42, LILRB4, CTSZ, GPX1, PTMS, SGK1, RPL8, LAMTOR5, SOD2, LILRA4, CAST, ATP6V1F, RPL19, SLC31A2, MPP1, RGCC, TIMP1, PDPN, UQCRB, ATP5MK, TIMP2, TXNRD1, ADK, KCNMA1, S100A8, HBEGF, ATP5MC2, KCNJ2, ATP6V0D1, IQGAP2, CDS2, NPL, EIF1, SRGN, CLN8, RPL5, ELOC, ALKBH7, CTSB, CHCHD10, DHRS9, SCIN, APOE, GYPC, PRELID1, USP2, CSTB, TXN, CLIC1, RPL41, SHTN1, PLPP1, GABARAPL1, COX5A, SYT17, GUK1, ATP6V1B2, PDXK, MYO1E, SYTL3, GNB4, VIM, CMYA5, PLAUR, KLF6, NDUFB2, MGLL, PFDN5, ACTG1, PTPRG, BTG1, PPA1, NAGLU

Column: ALZ-21-e14504-s003.xlsx-Microglia_signatures-Unnamed_24
Genes (630): VPS13C, STAB1, MKNK1, C12orf75, KIF20B, RBMX, DELE1, ABCG2, ADRB2, ARL6IP5, NCF4, MMRN1, ARHGAP12, IGSF6, ADAP2, TP53INP1, RESF1, NCOA4, SLC38A2, ARGLU1, APPL1, PTTG1IP, ZMYND11, MTUS1, CCS, CSF1R, DDX46, TOR1AIP1, F2R, OGFRL1, SIPA1, CCDC88A, THUMPD1, ERP29, SUSD6, CNPY3, EMID1, TMEM50B, PARP14, HSPA1B, GIMAP4, TUT4, ASH1L, LST1, ATM, SEL1L, RYR1, WASF2, RBM19, MEF2A, MYCBP2, TYROBP, ENG, APLP2, CAPZB, TXNIP, RSAD2, CACNB4, TBXAS1, PCDH12, MACF1, JAG1, KLF2, GOLGB1, FAM133B, TRA2B, LEPROT, MRC1, TNFSF10, MIS18BP1, IFT74, CXCL10, NAGA, UBAC1, MNDA, WLS, CX3CR1, DIPK2A, TECR, CKB, FCGR3A, FOXN3, BIN2, HP1BP3, H1-0, ARHGEF6, RGS10, MAML3, MTDH, PHF20, SPNS2, TMEM119, PHF3, CSF2RA, FCGRT, AIG1, PLCB2, PELI1, PREX1, POLD4, STK17B, ATF7IP, B3GNT5, TLR6, CLK1, ACAP2, RHOG, RBM5, DUSP6, SCAMP2, ITM2C, MPZL1, CD300A, GPBP1, NME3, JMJD1C, SF3B1, PICALM, MIA3, ACTR2, SLC9A9, DISP1, NAV3, TASL, DGKZ, DIP2B, DEPTOR, LUZP1, GRK2, ARRDC3, SMURF2, SAMD9, CCNL1, TLE4, ME2, GLUL, INKA1, UBB, TSPAN3, PRP4K, TBC1D9, NUDT3, FLI1, TACC1, SVBP, NMRK1, RSBN1L, TLR10, SPEN, ZFP36L1, SKIL, YTHDC2, FILIP1L, ELF2, FGD2, H3-3B, NDRG2, ALDH2, LPAR6, FNBP1L, EMB, P2RY13, TLR4, BPTF, TNF, IFIT1, QKI, HNRNPA2B1, DOCK8, FCHSD2, DAAM1, PHF14, DIAPH2, BROX, SPINT2, CPVL, ZNF791, CHD7, P2RY12, GTF2I, GAK, CD86, XAF1, CYSLTR1, WDR74, CCL2, ZNF652, TNFRSF21, CSF3R, SLC43A2, CCDC88B, SRGAP1, RTCB, ARRB2, MLEC, SAMHD1, TLE5, CMTR2, DDOST, CENPC, TLR1, ACY3, CYTH4, ABCC4, CD302, ARHGDIB, TM6SF1, BTG2, CARD9, NUCKS1, TMT1A, SPRY1, NLRP3, DDX24, S100Z, PYCARD, OAS1, RSRC2, YIPF4, NT5C, C1orf56, NAIP, SLC15A2, HSPA1A, OLFML3, TLN2, FOLR2, PHIP, IL13RA1, GALNT10, TRAF3IP3, KDM7A, MSI2, ADISSP, ENC1, OFD1, DAZAP2, LMO4, FFAR4, SALL1, C6orf62, TRIM38, ATP2C1, TAL1, ZRANB2, PTPRC, PABPN1, RHOB, AGR2, WAS, SLCO2B1, IL3RA, NRP1, CD4, PTGS1, PPP1R18, STK17A, TMIGD2, H2AC6, RAC1, INPP5D, GADD45B, STK4, RGS19, ENTPD1, IDH2, CALHM6, NCKAP5, COMT, ZNF280D, CH25H, LPIN2, GSTM3, ROCK2, SIGLEC10, CYBA, IL18, EPSTI1, FYB1, H3-3A, SLC29A3, MDM4, ZNF148, SELPLG, FOS, CRYBB1, ZNF24, PIH1D1, CNOT2, TIAM1, JUND, EID1, UBAC2, YWHAH, SNX18, MED12L, IER2, SRRM1, DENND11, ITPR2, NISCH, CD2AP, NSL1, KMT2E, IFI16, PCED1B, ADGRG1, HSD17B11, SLC4A7, KMT2A, TNFRSF1B, HNRNPH1, HRH2, IGSF21, GIMAP8, LRRC8C, HMGB1, PLEKHO1, MAML1, LARP7, ABI3, GIMAP6, NSD1, SLC8A1, CYBC1, UBC, IRF2, PPM1K, RHOH, CD33, RCSD1, NFKBIA, CD99, DOCK4, PRMT2, TNRC18, CFLAR, BRD3, MOB1B, POGLUT3, MERTK, TM9SF2, RAB3IL1, ALOX5AP, CCR1, TCF4, CTTNBP2, LYST, GIMAP5, HELZ, TMEM123, HS3ST1, TPM1, LYL1, SPECC1, CD46, RGS18, KDM5A, SELENBP1, GIMAP2, ADA2, GNAI2, XRCC5, PSIP1, SSR4, HPGDS, YPEL2, USP53, MSRB2, ARID1A, ZFP36L2, FMNL3, SRSF7, KLF3, IER3, ZNF644, FSCN1, SSR1, IDI1, NFIC, IVD, DNAJC10, ITGAM, AIF1, NKTR, TBC1D22A, SEMA4D, DDX5, MPEG1, RUBCNL, CYBB, ATF6B, SIPA1L2, TGOLN2, GLIPR1, ATRX, TMPO, STING1, PJA2, ATP8B4, MAP4K4, ARHGAP4, NAV2, SYK, SINHCAF, HHEX, SARAF, PIK3R1, BCLAF1, EVL, VSIR, FGF20, PDK4, P2RY6, BAZ2B, PRKCA, RERE, MRC2, FZD2, AFF3, OSBPL11, NRDC, RBM39, IL16, IKBKB, REEP4, NINJ1, SSBP2, QPRT, GSTM2, RSRP1, TNFRSF1A, TET2, ZNF689, ERCC1, IL6ST, DDX17, SETX, CCDC50, PKN2, CST3, ZEB2, GNA15, SPRED1, NASP, CCND1, KANK2, SRRM2, ORMDL1, JUN, GIMAP7, TMEM273, C1QA, SETD2, LRRC25, SH2B3, AFF1, PLD4, NCKAP1L, TIPE2, PTAFR, IGF1, CPED1, DIP2A, PNRC1, SRSF5, SFMBT2, RCBTB2, RPN2, SRGAP2, SESN3, TNFRSF13C, ZSWIM6, CTNND1, EIF4A2, SUSD3, SYT6, BOD1L1, PMEPA1, APBB1IP, IRAG2, SLC40A1, MPHOSPH8, DNAJB1, IGSF10, TRIM22, OTULINL, RB1, BST2, UBL3, PLAT, AOAH, AKAP13, MBNL1, CCL4L2, ST6GAL1, CASP1, TAF7, PRDM1, N4BP2L2, TRIM73, FAM13A, NPC1, SERPINB9, CEBPD, PAQR8, AP1B1, SH3BP2, TNRC6B, CSGALNACT1, HTRA1, MILR1, ZNF217, IL10RA, PTPRE, CORO1A, RNF213, SON, FRMD4A, PRPF38B, USP15, BIN1, P3H2, EIF2AK2, ITGA9, SCAF11, ELMO1, RBM6, BLNK, PTPN14, MCL1, CMIP, SAMD9L, ANKRD44, TGFBR2, RNASE6, CCL3, C1QB, LAPTM5, SF1, CIRBP, NRIP1, TMEM107, RIN2, ARHGAP21, ELK3, LY86, PALD1, PPIG, TTC14, GATM, MAF, PLCG2, EPC1, ZNF207, CHD9, IFIT2, SCARF1, SENP6, IRF2BP2, ITM2B, RICTOR, H4C3, CITED2, GPBAR1, HCK, TLN1, GPR183, MARCKS, CEBPB, LUC7L3, HERC5, SMAP2, DAGLB, PNN, IFI44L, C1QC, GAL3ST4, APPL2, GIMAP1, C3, XBP1, ARHGEF40, SUCNR1, RASAL3, CGAS, NABP1, GPR34, TNFRSF25, PDLIM2, ETNK1, IFNGR1, FEZ2, ADCY7, FRMD4B, H2AC18, MEF2C, GATAD1, SPNS3, LPAR5, ATF6, ZDHHC14, SAT1, CHD1, TMEM179B, FGL2, KCTD12, SP100, EGFL7, PLXDC1, ARHGAP22, ZFHX3, VASH1, ZNRF2, LTC4S, SLC7A8, FUS, TMEM59, FOSB, OCIAD1, MYO1F, NR4A2, LAIR1, PPP1R10, AHCYL1, SERPINB6, PNISR, LYVE1, SNX13, LRRC4

Column: ALZ-21-e14504-s003.xlsx-Microglia_signatures-Xeno_HLA
Genes (272): HLA-DQA1, OLR1, APOC1, HLA-DQB1, MS4A7, LSP1, EEF1A1, GPR155, ASAH1, RACK1, RPL37A, RPL37, TKT, CPM, TOMM7, G0S2, RAMP1, CIITA, RPS6, BLOC1S1, HLA-A, RPL36, SGK1, HIGD2A, MS4A4A, RPS13, CALM2, TMEM156, CTTNBP2NL, IER5L, B2M, COX7C, NAP1L1, RPS10, ATP5F1E, GLDN, CHCHD10, TMEM176B, HLA-B, C3AR1, PPA1, GAPT, HLA-DPB1, RPS3, TNFSF13B, MAFB, SDCBP, SLC11A1, SCIN, RPL18, S100A11, NAGK, RPL23A, RHOC, RPL21, RPL8, PSMB9, CD74, RPS14, ACTB, BBLN, RPL5, VIM, TXNIP, LPCAT2, EIF3K, RPL39, RPS21, RPS27A, ISCU, GAPDH, GSDME, RPL13A, RPL9, ARHGAP24, COMMD6, RPS19, HLA-DMA, HLA-DOA, CAST, CD37, NACA, S100B, RPS16, NSA2, GPX4, PLAAT3, SH3BGRL, PTMS, KHDRBS3, CFD, RNASE1, CSTB, ID2, RPL13, HACD4, SYTL3, RPL12, ACTG1, CD9, RPS27, SLC31A2, RPL38, EEF1B2, FAU, MPDZ, ARL5A, RPL30, EIF3G, RPL32, RPS26, RPL36AL, LIPA, S100A4, SCPEP1, CALM1, HCLS1, SORL1, RPS4Y1, RPL28, APOC2, HLA-E, CTSH, RPLP1, RPS15A, RPS3A, RPLP2, ATP5MC2, RPL24, APRT, HLA-DQA2, HAMP, FXYD5, CYTL1, RPL34, RPL15, SEC11A, GPRIN3, RGS16, LYZ, ALCAM, FTH1, NUP214, NOP53, GMFG, RPL27, NIBAN1, RPL36A, RPLP0, RPS24, GYPC, IFI27, RPL4, RPL17, WIPF3, PSMB8, RPL7, RPS28, FOS, RPL19, SLC25A6, CLEC7A, RPS8, UQCRH, RPL35A, MT-ND2, EEF1D, RPL22, EIF3H, RPS9, UBA52, ITGAX, HLA-DMB, TMEM154, PILRA, FGL2, UQCRB, ALKBH7, APOE, ANOS1, KCNMA1, SH3BGRL3, RPL11, SOCS6, DHRS7, APMAP, PFDN5, RPS25, JUND, SELENOP, RPS18, RPS5, FCGBP, BTF3, HLA-DRA, HLA-DPA1, RPS12, S100A13, DYNLT1, RPS2, CEBPA, RGS12, HPSE, RPL35, RPS11, CKLF, RPL41, EIF3F, HLA-DRB5, RPS7, RPS4X, FABP5, TPT1, EIF3E, IL18, MS4A6A, EVI2B, LITAF, RPL6, RPL23, GPSM3, RPS15, RPL10, SERPINA1, RPS27L, RPSA, RPL7A, RPL26, HLA-DRB1, HLA-C, TMSB10, RTTN, RPL3, DPYSL2, HCST, PLA2G7, TSPO, TMEM176A, RPL27A, RPL18A, EMP3, GPR65, C1orf54, LILRB1, COX4I1, EPB41L2, RPS29, CD69, ZYX, RPS23, VAMP8, RPS20, NPC2, CAPG, RPL29, LGALS1, LGALS9, BASP1, FCER1G, BTG1, NPM1, RPL31, RPL14, CCNI, HLA-F, RPL10A, EEF2, ARHGAP20, MSN, PADI2, CXCR4, DBI

Column: ALZ-21-e14504-s003.xlsx-Microglia_signatures-Unnamed_26
Genes (391): TMEM119, LYST, STING1, LYVE1, PLAT, TUBB, CTNND1, PTPRE, SSR4, MLEC, CSNK1A1, RBM19, PRPF38B, SLC8A1, LPAR6, DOCK4, ADAM28, P3H2, GNG7, TRA2B, PDK4, CD84, RAB3IL1, WDR74, RNF149, RUNX1, GATM, SON, QKI, MANF, CEBPB, AP1B1, IL6ST, FCGR1A, DNAJB11, CKB, CPEB4, LAPTM5, SPCS3, IL6R, MERTK, NAIP, IFT74, BIN2, SPRED1, DIP2B, TLR1, ENTPD1, GAL3ST4, ANKRD44, KLF3, PPM1K, ARHGAP12, PJA2, H3-3B, CCDC88A, SINHCAF, PLD3, ADAP2, TIAM1, ZNF280D, CREM, HTRA1, TM9SF3, LCP2, FKBP1A, SLC3A2, PLXDC1, PHF20, PPT1, PAQR8, MYDGF, AFF3, DOCK8, HSPA5, C1QA, GOLGA4, EIF5, ARL6IP5, SSBP2, CHD7, APLP2, HNRNPDL, HSPA1B, PNN, SALL1, ABCC4, GCNT2, SLC7A8, MEF2C, MBNL1, B3GNT5, SRGAP1, PDIA6, DNAJA1, CH25H, CCL3, CPED1, RPN2, KDELR2, NPC1, NMRK1, EMID1, FAM133B, XBP1, JAG1, RB1, TMBIM6, FCGR3A, ZEB2, ZNF207, SF3B1, KCTD12, ARHGAP21, SFPQ, CSF2RA, GPR183, ZFYVE16, SEL1L, CALU, SRSF3, LYPLA1, A2M, HSP90AA1, VSIG4, SFMBT2, ATM, CD63, MYCBP2, CELF1, MPEG1, MMRN1, LAMP1, CYTH4, FPR1, M6PR, POGLUT3, ATF6, ACTR2, NCKAP5, OSTC, SEMA4D, SPECC1, SPNS3, CTTNBP2, OLFML3, TECR, FAM89A, NBL1, HCK, LPIN2, TLR10, MTSS1, HNRNPA2B1, FCGRT, CCL2, CREG1, LUC7L3, CYSLTR1, BOD1L1, CYBB, BCAP31, PDIA3, SEC62, ST8SIA4, CRYBB1, MTDH, CD53, GLUL, CITED2, MBD4, ADGRG1, IPCEF1, ASH1L, FGD2, ME2, RHOB, MAFG, HNRNPA3, ITM2C, RIN2, VASH1, IL7R, NRIP1, DNAJC10, CD99, SCAMP2, GSTM3, ATRX, MCOLN1, WSB1, ERP29, WLS, SLCO2B1, MAF, SDF2L1, TESC, RBMX, DENND11, NINJ1, IL1B, IFI16, CTSB, MEF2A, LMO4, RBM6, DAAM1, LMAN1, GOLGB1, IER3, TLR4, SSR1, PIM1, WASF2, NKTR, CSF1R, RBM39, SLC9A9, MCF2L2, CCL4L2, DNAJC3, ANKRD11, GPR34, SP100, SKIL, FCHSD2, SPP1, RYR1, LGMN, NRP1, RAC1, SUCNR1, FCGR2A, IFNGR1, GAS6, VDAC1, MAP4K4, TGOLN2, MRC1, CHST11, P2RY12, TAL1, UBAC2, CSF3R, HSPA8, CHD9, SPATA6, RNF213, FSCN1, ADRB2, FOLR2, HM13, PMP22, HSP90B1, DDX21, CANX, IER2, FRMD4A, PMEPA1, TNFSF10, FKBP2, CALR, RERE, CSGALNACT1, ARID3A, IKZF1, PRP4K, APPL2, SH2B3, KANK2, MACF1, IGF1, DDX5, TLE4, JMJD1C, RRBP1, ALOX5AP, P4HB, IL3RA, CAPZB, SETX, TNFRSF21, TACC1, CST3, SCAF11, TMEM273, DAB2, AOAH, BTG2, GADD45B, APBB1IP, SPCS2, C3, IDI1, C12orf75, PDIA4, OTUD1, RSRC2, CX3CR1, SAMSN1, EZR, TSPAN7, PLD4, ITPR2, SLC16A3, CCR1, ABCG2, SERPINB9, SRRM2, ATP2C1, EIF4G3, SERPINB6, FUS, TM9SF2, SPRY1, BAZ2B, NRDC, OTULINL, CCNL1, OS9, P2RY13, SRSF2, RBM25, SEC11C, LTC4S, EGFL7, SYT6, DPP7, BIN1, FOXN3, TMIGD2, AKAP13, TNFRSF1A, ATP8B4, DIAPH2, AGR2, SAT1, DGKZ, DDX17, TPM1, ATP6V0B, MAML2, USP53, SRSF7, PRKCA, PTPN14, RUBCNL, SLC4A7, NUDT3, TBXAS1, GRB2, PLXDC2, NCKAP1L, SELENOS, MKNK1, C5AR1, IGSF21, PLTP, MTUS1, MDM4, CCL8, PNISR, TLR6, UBE2N, USP15, PIK3R1, HPGDS, SIPA1L2, CD300A, ZSWIM6, STAB1, VSIR, TMX1, SIGLEC10, NAV3, AFF1, KCNQ3, GP9, PPIB, EML4, PTPRJ, PAG1, HSPA1A, RGS1, FRMD4B, CCND1, ITM2B, SMYD3, LRRC4, LAP3, MGST2

Column: ALZ-21-e14504-s003.xlsx-Microglia_signatures-Xeno_IRM
Genes (463): PARP10, MAFB, HSP90B1, PLEK, HAMP, COXFA4L3, FGD2, TNFSF13B, WARS1, MFSD2A, SPP1, MT2A, CASP1, MX1, BLZF1, DNAJB11, TREX1, CHCHD7, AZI2, RTP4, OAS3, BAZ1A, UBE2A, CIMAP1B, PNPT1, AXL, ZCCHC2, LY6E, NFKB2, SHISA5, CALHM6, FGL2, GSDMD, IFI44L, SRI, BST2, CMPK2, TNF, XAF1, TGFBI, HSPA5, SERPINA1, IFIT1, ZNFX1, CD164, ADGRE1, ST3GAL5, ACTR3, S100A8, PPM1G, NUCLEOLIN, HSP90AA1, LMO2, PARP12, TMSB10, GNG5, DYNLT1, NMI, RNF144B, ATP10A, IFI6, LACTB, PSME1, LYN, SOD2, HESX1, SDCBP, SQOR, MIF, EIF2S2, CLIC4, S100A11, ADPRS, TLR2, RAN, CXCL11, HSP90AB1, POU2F2, EPB41L3, TFRC, RBM43, EDN1, UBE2L6, TRAFD1, USP25, PSMA4, CNP, COX17, ATOX1, MANF, NAGK, ELOVL5, HLA-F, IDO1, EFHD2, EIF4A1, TXN, EIF5B, ZC3HAV1, RSAD2, ANKRD22, ARL8B, IFIH1, CCL4, GRB2, CD36, PLAAT4, CXCL1, TIFA, NIBAN1, PPM1K, VSIG4, CD14, STAT2, LNPEP, EHD1, FABP5, HLA-C, BAG1, LGALS9, PRMT1, DRAP1, GLRX, NAMPT, LILRB5, DNAJC15, CGAS, KPNB1, GBP1, SAMD9, YWHAG, ANKFY1, POLR2L, YBX3, EMP3, SCARB2, SPPL2A, C2, CD274, CAST, PSMB8, LAG3, RRBP1, TYMP, OGFR, NUP62, IFI27, DNAJA1, PML, IFITM3, G0S2, LAP3, GCNT2, UBE2Z, IL4I1, SP140L, S100A9, SERPINB9, HERC5, SPATA6, CEMIP2, TNFSF15, IL1A, CCT5, BCL6, USP18, SIGLEC1, PDE4B, HSPH1, LGALS1, TFEC, CCDC85B, CD48, GPR65, IRF1, RNASE1, STAT3, USP15, PRELID1, GCH1, SELL, SMCHD1, DDX60, SPTLC2, APOL2, NCOA7, PDCD5, DMXL2, TIMP1, IL1RN, FTH1, CH25H, PLSCR1, KLF6, RCN1, CLIC1, DSE, SAMHD1, LYRM4, ATP13A1, PTGER4, NFKBIZ, NME1, HCK, HERC6, HLA-DRB1, ETV6, RUNX1, NFE2L3, SPATS2L, SNRPG, C1QC, MCTP1, RAB8A, APPL1, TRIM22, SH3GLB1, TNFAIP2, PIM3, FPR1, ELF1, ISG15, PDIA3, SEC61B, TAP1, TPM3, C3AR1, RAPGEF2, NFKBIA, SERPING1, BRCA2, TNIP1, TENT5A, XIAP, RIF1, DTX3L, TRIM56, SASH1, PARP9, PTPN2, CHI3L2, HSPE1, MAGT1, IQGAP1, TLR3, NABP1, HLA-A, ADGRE2, MNDA, CTSC, PLAUR, C1GALT1, KYNU, CDC73, SAMD9L, RELB, CD40, TNFAIP8, SRGN, FUT4, RASSF4, PHF11, EBI3, CXCL10, TOR1B, NAPA, B2M, PDIA6, SLC16A10, RIGI, TMEM123, HSPD1, ACER3, CUL1, SP110, LYSMD2, DHX58, MRPL52, DAPP1, TNFAIP6, IRF7, HIVEP1, WSB1, TRIM5, SLC43A3, APOBEC3G, CCL8, VMP1, RTCB, LILRB1, TMEM176A, FKBP5, CCL1, CAMK2D, OAS2, MYD88, MCL1, CYLD, OAS1, LIMK2, SCO2, PIM1, SP100, RABGAP1L, ABRACL, GPR180, GPR84, KCNJ2, C1QB, PARP14, FMNL2, TNIP3, MARCKS, EIF5A, SLC2A6, CTSH, RAB8B, LDHA, SLFN5, LGALS3BP, BATF3, DDX21, SDF2L1, IFIT5, XRN1, CALM1, SLIRP, CARD16, MARCO, SNX10, CD47, NBN, TRIM69, JAK2, GCA, IFI44, CHSY1, ATP5MK, PSME2, IFITM1, IL1B, HLA-E, CCL5, PPA1, POMP, ZFP36, NECTIN2, PSMC4, HELZ2, ALCAM, RAB13, SUB1, EPHB2, JAK3, ARHGDIA, TMEM106A, CCR1, ATF5, SEC61G, TNFAIP3, CXCL8, ISG20, HSPA8, CD44, GRAMD1A, SLAMF7, CCL2, EIF3J, DUSP2, PSMA3, ARLN, GOLGA4, NT5C3A, DRAM1, TAPBP, METRNL, HIF1A, RGL1, FCGR3A, UBE2J1, ASAP1, PIK3AP1, EIF2AK2, MTHFD2, C6orf62, BCL2A1, CD163, CHMP5, PCGF5, SSB, TNFSF10, CASP4, MLKL, MX2, PSMB9, MYC, MYOF, UNC93B1, SERPINB1, VIM, SOCS3, BATF, BLTP1, SRM, CCL3, DDX60L, ICAM1, P2RY6, EPSTI1, ENO1, IFI35, TRIM21, EIF4G1, SYNCRIP, TRIM14, SHFL, GPBP1, ADAR, NPM1, ACSL4, IFIT2, AHSA1, RBCK1, CALR, APOL6, PDIA4, TRIM25, HLA-B, GRINA, CEBPB, STOM, OASL, IFITM2, ALAS1, AHR, TMED5, COX7A2, IFI16, IL6, LILRB2, IRF9, TCF4, FFAR2, SLC11A2, APOL1, PSTPIP2, FBXO6, IL15RA, SNX6, SFT2D2, RNF213, RND3, NCF1, STAT1, TMEM176B, ARID5B, NFKB1, UBA7, CRIM1, IFIT3, GMPR, MSR1, ACSL1

Column: ALZ-21-e14504-s003.xlsx-Microglia_signatures-Unnamed_28
Genes (431): GSTP1, GALNT1, SRGAP1, FRMD4B, RPL30, RHOB, RPL24, PPT1, RPL18, ATP1B1, CKLF, DNASE2, TP53INP1, CD53, RNF130, HVCN1, EVI2A, SLC8A1, CPED1, CD84, IGSF6, CYSLTR1, RPS3, CIRBP, FOSB, SNX18, P2RY12, SLC39A10, RAC1, FOS, PRPF38B, PTAFR, RPL9, TREM2, TUT4, APOE, LTC4S, SERPINB6, PMEPA1, CCND1, NME3, PLXDC2, RAB3IL1, IL18, TBXAS1, PPP1R10, SALL1, APPL2, TIMP2, RAMP1, CSF2RA, GNG7, STING1, CTTNBP2, RPL13A, RPS4Y1, RPL32, TNRC6B, ARHGAP24, LAMTOR4, RPS27, SESN3, PYCARD, TLN1, MYO1F, OLR1, RPL26, ERP29, SIGLEC10, RGS10, IL3RA, CHD7, HHEX, RPS24, LUC7L3, ARGLU1, CD9, RTN4, CALM2, LIMS1, IFT74, RPL7A, TIAM1, IL6ST, BAZ2B, CTSD, SLC25A3, UBAC1, CCDC50, SLC4A7, ABCC4, GPCPD1, SF1, BRI3, PALD1, ENTPD1, RACK1, IRAG2, CNPY3, RPS15A, SH3KBP1, MBP, IL13RA1, TLR4, STX7, ELMO1, ALDH9A1, SLC29A3, GABARAPL2, NCKAP5, EPB41L2, RAB32, GPR183, GAL3ST4, OCIAD1, SYNGR1, P2RY13, DPP7, TECR, CSF1R, MAP4K4, EVI2B, PNISR, WDR74, ARL6IP5, HOMER3, TMT1A, RNF13, ARRB2, PILRA, COMMD6, BCAP31, KCNQ3, ZFP36L1, DHRS7, ATP5IF1, FRMD4A, HPGDS, NAA20, FSCN1, LDLRAD4, MEF2C, WASF2, ARHGDIB, DDX46, RNASE6, TBC1D22A, DENND11, PRKCA, CD33, PSIP1, CCDC88A, BPTF, ALKBH7, NPL, OLFML3, FOLR2, MT-ND5, SLC25A6, INKA1, LPIN2, TPM1, HP1BP3, MT-CYB, LAPTM4A, ATRX, HERPUD1, SARAF, CYBA, GPX4, RIN2, MAGED2, CORO1B, CSGALNACT1, CTTNBP2NL, SUSD3, CXCR4, RPS27L, CORO1A, ZNF652, RPL13, SEC11A, HEXA, FCGRT, NOP53, HLA-DMB, LY86, TEX264, CEBPA, KLF2, GMFG, RPS6, RPS11, ATP6V0B, SLC40A1, CD99, ZFHX3, COX4I1, B3GNT5, MT-ND4, INPP5D, RPS9, RPS23, MPHOSPH8, ITM2C, PSAP, RPL10A, RPS27A, PLXDC1, SVBP, TPT1, SF3B1, RPL11, ALOX5AP, IRF8, CACNB4, RPL6, NAIP, RPL21, RTN3, UBL3, CYFIP1, RPL37, CEBPD, FEZ2, JAG1, BTG2, NDFIP1, BLNK, ITM2B, RPL3, SELPLG, PDK4, MAML1, RPLP1, RPL22, RPS25, PHACTR1, RPS16, EID1, RNASET2, TMEM14C, APLP2, GSN, MT-CO3, REX1BD, MKNK1, GPR34, S100A13, RPL15, SPECC1, LPAR5, GATM, C12orf75, UBA52, AOAH, DEPTOR, GNAS, QKI, GCC2, ATRAID, ACY3, NT5C, SRSF5, SLC7A8, BIN1, CKB, RPS18, TMEM119, EIF3F, MTURN, ADRB2, MCOLN1, AIG1, CXCL16, IFNGR1, CCPG1, IER3, RPL23A, LIPA, PNRC1, SLCO2B1, RPS15, GYPC, CX3CR1, MERTK, CPVL, IRF2BP2, DDX17, NRIP1, ARL6IP4, UQCRB, USP53, IPCEF1, RPL10, AP1B1, PLD3, RPS28, ZFP36L2, OTUD1, APBB1IP, MIS18BP1, PIH1D1, GPNMB, CD81, SDCCAG8, CELF2, ATM, ARID4A, ALDH2, SORL1, MT-CO2, NAP1L1, STMN1, BIN2, TM6SF1, TLR5, DUSP1, RPS13, LYST, SUCNR1, TBC1D12, ARL5A, DIP2A, SSBP2, PDCD4, DOCK4, HTRA1, RPS3A, RPS8, RSRP1, ADORA3, ZFTRAF1, ZSWIM6, RPL8, JUN, SMAP2, EIF3L, RPL34, BTG1, SCAMP2, LAPTM5, YWHAH, RPS7, CAP1, EEF1D, HMGB1, FAU, CSF3R, MEF2A, RPL35A, NACA, RPL18A, TUBA1A, MGST2, PMP22, CAPZB, LPAR6, MT-ND1, GSTM2, HAVCR2, NINJ1, MMRN1, FOXN3, PFDN5, SFMBT2, PCM1, GNPTAB, ABCG2, MAF, KLHL24, YPEL2, A2M, GTF2I, CYTH4, MTDH, RPL29, EEF1A1, RPS14, DHRS9, OTULINL, SPINT2, ADGRG1, RPS4X, MLEC, LUZP1, AIF1, GLIPR1, DEGS1, METTL9, NUDT3, MXD4, YPEL3, BOD1L1, LYL1, ORMDL1, SPRY1, POLD4, MGST3, TXNIP, H3-3A, SLC9A9, FCHSD2, VSIR, ST6GAL1, PURA, APOC1, RPL5, TLN2, LYVE1, PLD4, MT-ATP6, GPX1, ASAH1, TMEM59, ANKRD44, UBAC2, MTUS1, NDRG2, HMGN1, CHCHD10, ADAM28, SNX29, ERCC1, MAML3, RPL19, MT-CO1, CD68, TAL1, CD302, SYK
